Paper: PMC9484253
Source: Rummagene, which extracts columns of genes from supplementary tables. Genes are given as human symbols even where the study used another organism, and not in the table's order.

Column: 12575_2022_Article_175.nxml--seurat_clusters
Caption: the characteristics of different cell groups of CRC, we collected the scRNA-seq profiles of 43,85**1**  Clusters annotateC0C1C10C11C12C13C14C15C16C17C18C19C2C3C4C5C6C7C8C9
Genes (11): BBS9 C12orf57 C2 C3 C4A C5 C6 C7 C9 PLAC8 SUPT20H
